Paper: PMC12905429
Gene lists read by software from the paper's tables and supplementary files (Rummagene). Names were converted to human gene symbols, whatever the organism studied; row order is not kept.

Column: 41467_2026_69424_MOESM1_ESM.pdf-9-Unnamed_0
Genes (8): CD19 CD34 CD48 FLT3 IL7R KIT PROCR SLAMF1
